Paper: PMC9763693
Gene lists read by software from the paper's tables and supplementary files (Rummagene). Names were converted to human gene symbols, whatever the organism studied; row order is not kept.

Column: mmc1.docx-0-Gene_Symbol
Caption: Multimedia component 1
Genes (337): YES1, YARS1, STRAP, G3BP1, MGAT1, PDHA1, FHL2, S100A11, PSMF1, SRP68, NCEH1, ABCF1, XPOT, ATP6V1A, AGTRAP, AP1S1, TIPRL, EIF5B, TBL2, RDH11, EMC1, RAB18, AHSA1, TGFBI, PGM2L1, TTLL12, BUB3, CYB5B, DNAJC13, GSK3B, PRDX2, COMT, LUC7L2, MRPS27, S100A9, CRYZ, COG3, GNAI3, STX7, ENDOD1, PLP2, OSBPL8, RANBP2, IPO9, RAP1B, RAB3GAP2, TECR, PSAT1, TSLIG3A, DDX18, DAD1, IGF2BP3, KPNA6, TAP1, OXSR1, MAP2K1, YWHAG, EIF2AK2, RPL37A, ACAT2, TAP2, RAB6A, NIT2, EXOC4, NUP93, HNRNPH2, TRIM25, TKT, SEC23B, AP3D1, AP2A2, HP1BP3, NSUN2, EIF4H, PDCD11, PPP3CA, EFTUD2, CNOT1, GLRX3, SRP72, AHCYL1, ABCE1, COTL1, HMOX2, WFS1, PLAA, PRKAA1, STIP1, HNRNPA0, ARF6, SERBP1, PCK2, AFAP1L2, NDUFA10, NCLN, ECPAS, ELOVL1, LIMS1, ALDH2, PURA, C1QBP, SYNPO, CAT, AARS1, UGGT1, AKR1B1, EIF5A, HINT1, PRMT5, CHORDC1, RALA, TACSTD2, NOP56, RPS10, CTTN, SCFD1, TWF2, LUZP1, GCLC, NANS, CPNE3, PSMC3, AP1B1, EIF4E, EIF3M, PGM3, PAFAH1B2, HM13, VAPA, TMED1, GSN, DRG2, HSD17B12, SCAMP1, VDAC3, PCMT1, PKP2, GMPS, STOML2, RRAS, ADAR, PNPLA6, NOP58, GDI1, DHRS7B, GSTM3, MTOR, LANCL1, VAV2, NAP1L1, ANKFY1, CDC37, LIMA1, SACK1B, RER1, PLOD1, HKDC1, SQSTM1, CLIC4, GOT2, PPP1R7, EIF2A, ALDH1B1, IDH2, VPS29, CD44, AP1M1, POTEE, RAB3GAP1, AFG3L2, SLC16A1, DNAJA1, EIF2S2, ITGB1, OPA1, ATAD3A, DYNC1I2, CMAS, SH3GL1, MYO6, NAT10, STT3B, STAT3, CSNK1A1, ZYX, HNRNPH1, CSK, DPYSL2, USP14, MTHFD1L, SKIC2, GNAI1, SSRP1, SLC25A13, TRAM1, EIF4G1, MTCH2, PICALM, EIF3G, POR, ITPR3, SBDS, CORO1A, SUCLA2, TBC1D2, RBM39, GALE, SLC1A5, CALD1, UPF1, HK2, SEC11A, ETFA, CD81, TM9SF2, ME2, AHNAK2, TARDBP, DPP9, PSMA5, HSPA4L, ILK, OCIAD2, FERMT1, KPNA1, NAA15, USP9X, WDR18, RAP2B, NBAS, PSMD4, SFXN3, ATP5F1C, OXCT1, ARPC5, CAMK2D, SPTLC1, CTNNA1, DNAJC11, CPOX, PSMC5, FRYL, EPS8L2, USP5, ARFGEF1, NIT1, ACAT1, PTRH2, IMPDH2, SLC25A12, CKAP5, KHSRP, RTKN, UFL1, LYPLA1, NXN, SORD, RASA1, LRRC47, MARK2, SERPINB6, NUP155, UNC45A, ESYT2, IKBIP, PRPF19, RABGGTA, ARL1, MYBBP1A, EEF1B2, ACBD3, CSNK2A1, HSPH1, OSBP, SUPT16H, USP10, GBF1, ALG5, DRG1, MAP2K2, LRBA, PPA1, COL17A1, FAF2, ANO10, YWHAQ, DHRS1, PCYOX1, ARL8B, CANX, GSTM4, ARF5, UBE3C, PARK7, MAPRE1, TRIM28, APEH, LRRC8A, LPCAT2, MYO5A, PSMD6, TMEM214, CYRIB, RAP1GDS1, TPP2, XPNPEP1, ATP2C1, AP1G2, NDUFA9, ASNS, DHCR24, ATP13A1, LONP1, ABCF3, RAB1A, NAGK, ERGIC1, PSMC6, RALY, OGA, RPS23, ILF2, SLC25A10, TNS4, GNAS, SEC13, AKR1C2, SACM1L, YWHAH, BCAP31, GCLM, ACO1, RHOG, IPO4, ALDH4A1, OLA1, SSR4

Column: mmc1.docx-1-Gene_Symbol
Caption: Multimedia component 1
Genes (360): P4HA1, NPEPPS, UBR4, RPL18A, PSMD5, SEPTIN9, IMMT, MVD, MYADM, NARS1, DHX15, CCT7, AP1G1, ARPC2, MAGT1, RNPEP, ACTR2, TPT1, MAPK1, AIMP1, DDX17, PYGB, MBOAT7, PDHB, BLVRA, DNAJC3, PRKDC, RPS7, ADRM1, PRPF8, EIF3F, CDC42, DPP3, TOP1, MYO1C, RPL21, PRDX6, RARS1, SLC25A1, SHC1, RPS9, PDIA5, SACK1H, DNM2, PSMB2, PDLIM1, SEC24C, HSPA4, PGM1, HADHB, KHDRBS1, PSME4, LTA4H, ANXA3, ACOT9, DDX3X, NCKAP1, RPN2, GLUD1, RAB1B, COPG1, KPNB1, DDX21, SLC3A2, PSMD13, CSRP1, RPSA, CYB5R3, PPP1CB, DSTN, PSMA1, ATP6V1B2, CCT5, PPP2R1A, FAM120A, GSTO1, NPM1, RAC1, DCTN1, CTPS1, CLIC1, RSL1D1, MACF1, IARS2, FKBP1A, EHD1, TWF1, FBXO2, LAMA3, ANXA7, PSMD11, NSDHL, TAGLN, COPZ1, KRT18, ADH5, SLC2A1, OGDH, PSMD14, GBE1, RAB2A, GNB1, G6PD, DHRS7, BZW1, COPB1, AGPS, STAT1, ESYT1, CYFIP1, MYO1D, ELAVL1, EIF3D, KYNU, CORO1C, SPTBN1, SPTAN1, YWHAE, PA2G4, EGFR, FLII, PNP, PAFAH1B3, STT3A, RPL38, PLIN3, SNRNP200, HNRNPA3, SRM, IFI16, GEMIN4, FARSA, TES, PCBP2, CTNNB1, SHMT2, TMEM33, ANXA1, DGKA, SF3B1, USO1, PARP1, LRPPRC, HSD17B10, ILF3, RAB5C, UQCRC1, PPP2CA, OAT, RTN4, RECQL, FDPS, MATR3, SFPQ, FARSB, HSD17B4, ATP1A1, GNB2, RPL35A, ACAA1, PFKL, S100A14, CAD, MACROH2A1, NONO, PRMT1, CORO1B, PSMA7, IGF2BP2, DNM1L, CCT4, UGDH, MGST1, EIF2S3, CCT2, EPHA2, PTPN1, AP2A1, MGST3, RAB14, ATL3, SLC35B2, KARS1, TALDO1, LMNA, EIF2S1, ARHGAP1, CAPG, IPO7, APRT, ZW10, HADH, CNOT12, HADHA, P4HB, ARHGEF1, HNRNPAB, ARPC3, VPS35, VPS4B, GANAB, CAPZA2, TMEM165, FH, ACTN4, RPS27, DHCR7, GFPT1, TNPO1, ETF1, MTHFD1, RHOC, OTUB1, PFKP, SLC25A24, PSMB5, ALDH1A3, PHB2, UBA6, PSMA6, DNAJC10, AP2B1, TUBB3, SFXN1, CMPK1, LMAN2, ACLY, SEC31A, NIBAN2, DDX5, DDX1, CCT6A, LSS, DDX6, NAP1L4, SEPTIN7, DIAPH1, VPS26A, SEC63, PSMD3, ITGB4, CAPZA1, PREP, SUCLG1, DARS1, DST, PDLIM5, XRCC6, IPO5, TFRC, PSMA4, EIF3B, EPPK1, XPO1, EIF4A3, KIF5B, CKAP4, SEC61A1, PDLIM7, XPO7, HDLBP, ACTR1A, PSMC4, JUP, AP2M1, MYO1E, EIF4A2, TARS1, SGPL1, TM9SF3, ATP5MF, MDH2, DYNC1H1, GART, CNDP2, ACSL3, PHGDH, HNRNPUL2, PSMD2, CNN2, TXNDC17, CTNND1, EIF3E, EIF4G2, DLD, PAK2, YKT6, RRBP1, MOGS, PSMD12, ACTR3, PAFAH1B1, ARF4, ATP5PB, HNRNPM, PGM2, CCT3, SLC7A5, RETSAT, PDIA4, ACOT7, SEC23A, SLC16A3, CAND1, RUVBL1, ALDH18A1, MT-CO2, EIF3CL, PLOD3, YWHAB, HNRNPF, RPS6KA1, SLC30A7, RPS5, ARF3, GDI2, HNRNPL, S100A8, PRDX3, TUBA1C, HNRNPH3, COPS3, ATP5PO, SDHA, PLS3, VCL, PKP3, DDX39B, PSMC1, CYB5R1, ZC3HAV1, DECR1, FDFT1, ARCN1, PSMB4, HK1, ASCC3, RAB10, RO60, UGP2, AP3B1, WARS1, LAMB3, STING1, SEC22B, CAV1, ACO2, RPL28, SLC25A11, CAPN2, EHD4, PYGL, UQCRC2, GPI, RPS27L, GSTK1, RAC2, EIF3L, LARS1, RUVBL2
